Paper: PMC10713432
Gene lists read by software from the paper's tables and supplementary files (Rummagene). Names were converted to human gene symbols, whatever the organism studied; row order is not kept.

Column: aging-15-205246-s003.xlsx-Sheet1-Supplementary_Table_2_List_of_knowledge-based_functional_gene_expression_signatures_Fges
Caption: cell types closely associated with the TME and their corresponding signature genes from https://github.com/BostonGene/MFP/blob/master/signatures/gene_signatures.gmt (**Supplementary Table 2**)
Genes (8): B2M HLA-A HLA-B HLA-C NLRC5 TAP1 TAP2 TAPBP

Column: aging-15-205246-s003.xlsx-Sheet1-Unnamed_1
Caption: cell types closely associated with the TME and their corresponding signature genes from https://github.com/BostonGene/MFP/blob/master/signatures/gene_signatures.gmt (**Supplementary Table 2**)
Genes (9): CIITA HLA-DMA HLA-DMB HLA-DPA1 HLA-DPB1 HLA-DQA1 HLA-DQB1 HLA-DRA HLA-DRB1

Column: aging-15-205246-s003.xlsx-Sheet1-Unnamed_2
Caption: cell types closely associated with the TME and their corresponding signature genes from https://github.com/BostonGene/MFP/blob/master/signatures/gene_signatures.gmt (**Supplementary Table 2**)
Genes (14): CD27 CD28 CD40 CD40LG CD70 CD80 CD83 CD86 ICOS ICOSLG TNFRSF4 TNFRSF9 TNFSF4 TNFSF9

Column: aging-15-205246-s003.xlsx-Sheet1-Unnamed_3
Caption: cell types closely associated with the TME and their corresponding signature genes from https://github.com/BostonGene/MFP/blob/master/signatures/gene_signatures.gmt (**Supplementary Table 2**)
Genes (12): CD8A CD8B EOMES FASLG GNLY GZMA GZMB GZMK IFNG PRF1 TBX21 ZAP70

Column: aging-15-205246-s003.xlsx-Sheet1-Unnamed_4
Caption: cell types closely associated with the TME and their corresponding signature genes from https://github.com/BostonGene/MFP/blob/master/signatures/gene_signatures.gmt (**Supplementary Table 2**)
Genes (9): CCL3 CCL4 CCL5 CX3CL1 CX3CR1 CXCL10 CXCL11 CXCL9 CXCR3

Column: aging-15-205246-s003.xlsx-Sheet1-Unnamed_5
Caption: cell types closely associated with the TME and their corresponding signature genes from https://github.com/BostonGene/MFP/blob/master/signatures/gene_signatures.gmt (**Supplementary Table 2**)
Genes (17): CD160 CD226 CD244 EOMES FGFBP2 GNLY GZMB GZMH IFNG KIR2DL4 KLRC2 KLRF1 KLRK1 NCR1 NCR3 NKG7 SH2D1B

Column: aging-15-205246-s003.xlsx-Sheet1-Unnamed_6
Caption: cell types closely associated with the TME and their corresponding signature genes from https://github.com/BostonGene/MFP/blob/master/signatures/gene_signatures.gmt (**Supplementary Table 2**)
Genes (9): CD28 CD3D CD3E CD3G CD5 ITK NCOR2 TBX21 TRAT1

Column: aging-15-205246-s003.xlsx-Sheet1-Unnamed_7
Caption: cell types closely associated with the TME and their corresponding signature genes from https://github.com/BostonGene/MFP/blob/master/signatures/gene_signatures.gmt (**Supplementary Table 2**)
Genes (13): BLK CD19 CD22 CD79A CD79B CR2 FCRL5 MS4A1 PAX5 STAP1 TNFRSF13B TNFRSF13C TNFRSF17

Column: aging-15-205246-s003.xlsx-Sheet1-Unnamed_8
Caption: cell types closely associated with the TME and their corresponding signature genes from https://github.com/BostonGene/MFP/blob/master/signatures/gene_signatures.gmt (**Supplementary Table 2**)
Genes (9): CMKLR1 IL12A IL12B IL1B IL23A IRF5 NOS2 SOCS3 TNF

Column: aging-15-205246-s003.xlsx-Sheet1-Unnamed_9
Caption: cell types closely associated with the TME and their corresponding signature genes from https://github.com/BostonGene/MFP/blob/master/signatures/gene_signatures.gmt (**Supplementary Table 2**)
Genes (7): CD40LG IFNG IL12RB2 IL2 IL21 STAT4 TBX21

Column: aging-15-205246-s003.xlsx-Sheet1-Unnamed_10
Caption: cell types closely associated with the TME and their corresponding signature genes from https://github.com/BostonGene/MFP/blob/master/signatures/gene_signatures.gmt (**Supplementary Table 2**)
Genes (6): CCL3 IFNA2 IFNB1 IL21 TNF TNFSF10

Column: aging-15-205246-s003.xlsx-Sheet1-Unnamed_11
Caption: cell types closely associated with the TME and their corresponding signature genes from https://github.com/BostonGene/MFP/blob/master/signatures/gene_signatures.gmt (**Supplementary Table 2**)
Genes (9): BTLA CD274 CTLA4 HAVCR2 LAG3 PDCD1 PDCD1LG2 TIGIT VSIR

Column: aging-15-205246-s003.xlsx-Sheet1-Unnamed_12
Caption: cell types closely associated with the TME and their corresponding signature genes from https://github.com/BostonGene/MFP/blob/master/signatures/gene_signatures.gmt (**Supplementary Table 2**)
Genes (7): CCR8 CTLA4 FOXP3 IKZF2 IKZF4 IL10 TNFRSF18

Column: aging-15-205246-s003.xlsx-Sheet1-Unnamed_13
Caption: cell types closely associated with the TME and their corresponding signature genes from https://github.com/BostonGene/MFP/blob/master/signatures/gene_signatures.gmt (**Supplementary Table 2**)
Genes (7): CCL1 CCL17 CCL22 CCL28 CCR10 CCR4 CCR8

Column: aging-15-205246-s003.xlsx-Sheet1-Unnamed_14
Caption: cell types closely associated with the TME and their corresponding signature genes from https://github.com/BostonGene/MFP/blob/master/signatures/gene_signatures.gmt (**Supplementary Table 2**)
Genes (10): CD177 CTSG CXCR1 CXCR2 ELANE FCGR3B FFAR2 MPO PGLYRP1 PRTN3

Column: aging-15-205246-s003.xlsx-Sheet1-Unnamed_15
Caption: cell types closely associated with the TME and their corresponding signature genes from https://github.com/BostonGene/MFP/blob/master/signatures/gene_signatures.gmt (**Supplementary Table 2**)
Genes (9): CCL11 CCR3 CXCL1 CXCL2 CXCL5 CXCL8 CXCR1 CXCR2 KITLG

Column: aging-15-205246-s003.xlsx-Sheet1-Unnamed_16
Caption: cell types closely associated with the TME and their corresponding signature genes from https://github.com/BostonGene/MFP/blob/master/signatures/gene_signatures.gmt (**Supplementary Table 2**)
Genes (7): ARG1 CYBB IDO1 IL10 IL4I1 IL6 PTGS2

Column: aging-15-205246-s003.xlsx-Sheet1-Unnamed_17
Caption: cell types closely associated with the TME and their corresponding signature genes from https://github.com/BostonGene/MFP/blob/master/signatures/gene_signatures.gmt (**Supplementary Table 2**)
Genes (15): CCL15 CCL26 CSF1 CSF1R CSF2 CSF2RA CSF3 CSF3R CXCL12 CXCL5 CXCL8 CXCR2 CXCR4 IL6 IL6R

Column: aging-15-205246-s003.xlsx-Sheet1-Unnamed_18
Caption: cell types closely associated with the TME and their corresponding signature genes from https://github.com/BostonGene/MFP/blob/master/signatures/gene_signatures.gmt (**Supplementary Table 2**)
Genes (8): CD163 CD68 CSF1R IL10 IL4I1 MRC1 MSR1 SIGLEC1

Column: aging-15-205246-s003.xlsx-Sheet1-Unnamed_19
Caption: cell types closely associated with the TME and their corresponding signature genes from https://github.com/BostonGene/MFP/blob/master/signatures/gene_signatures.gmt (**Supplementary Table 2**)
Genes (8): CCL2 CCL7 CCL8 CCR2 CSF1 CSF1R XCL1 XCR1

Column: aging-15-205246-s003.xlsx-Sheet1-Unnamed_20
Caption: cell types closely associated with the TME and their corresponding signature genes from https://github.com/BostonGene/MFP/blob/master/signatures/gene_signatures.gmt (**Supplementary Table 2**)
Genes (5): CCR4 IL10 IL13 IL4 IL5

Column: aging-15-205246-s003.xlsx-Sheet1-Unnamed_21
Caption: cell types closely associated with the TME and their corresponding signature genes from https://github.com/BostonGene/MFP/blob/master/signatures/gene_signatures.gmt (**Supplementary Table 2**)
Genes (7): IL10 IL22 IL6 MIF TGFB1 TGFB2 TGFB3

Column: aging-15-205246-s003.xlsx-Sheet1-Unnamed_22
Caption: cell types closely associated with the TME and their corresponding signature genes from https://github.com/BostonGene/MFP/blob/master/signatures/gene_signatures.gmt (**Supplementary Table 2**)
Genes (20): ACTA2 CD248 COL1A1 COL1A2 COL5A1 COL6A1 COL6A2 COL6A3 CXCL12 FAP FBLN1 FGF2 KAT2B LRP1 LUM MFAP5 MMP2 MMP3 PDGFRA PDGFRB

Column: aging-15-205246-s003.xlsx-Sheet1-Unnamed_23
Caption: cell types closely associated with the TME and their corresponding signature genes from https://github.com/BostonGene/MFP/blob/master/signatures/gene_signatures.gmt (**Supplementary Table 2**)
Genes (15): COL11A1 COL1A1 COL1A2 COL3A1 COL4A1 COL5A1 ELN FN1 LAMA3 LAMB3 LAMC2 LGALS7 LGALS9 TNC VTN

Column: aging-15-205246-s003.xlsx-Sheet1-Unnamed_24
Caption: cell types closely associated with the TME and their corresponding signature genes from https://github.com/BostonGene/MFP/blob/master/signatures/gene_signatures.gmt (**Supplementary Table 2**)
Genes (12): ADAMTS4 ADAMTS5 CA9 LOX MMP1 MMP11 MMP12 MMP2 MMP3 MMP7 MMP9 PLOD2

Column: aging-15-205246-s003.xlsx-Sheet1-Unnamed_25
Caption: cell types closely associated with the TME and their corresponding signature genes from https://github.com/BostonGene/MFP/blob/master/signatures/gene_signatures.gmt (**Supplementary Table 2**)
Genes (15): ANGPT1 ANGPT2 CDH5 CXCL5 CXCL8 CXCR2 FLT1 KDR PDGFC PGF TEK VEGFA VEGFB VEGFC VWF

Column: aging-15-205246-s003.xlsx-Sheet1-Unnamed_26
Caption: cell types closely associated with the TME and their corresponding signature genes from https://github.com/BostonGene/MFP/blob/master/signatures/gene_signatures.gmt (**Supplementary Table 2**)
Genes (10): CDH5 CLEC14A ENG FLT1 KDR MMRN1 MMRN2 NOS3 VCAM1 VWF

Column: aging-15-205246-s003.xlsx-Sheet1-Unnamed_27
Caption: cell types closely associated with the TME and their corresponding signature genes from https://github.com/BostonGene/MFP/blob/master/signatures/gene_signatures.gmt (**Supplementary Table 2**)
Genes (15): AURKA AURKB BUB1 CCNB1 CCND1 CCNE1 CDK2 CETN3 E2F1 ESCO2 MCM2 MCM6 MKI67 MYBL2 PLK1

Column: aging-15-205246-s003.xlsx-Sheet1-Unnamed_28
Caption: cell types closely associated with the TME and their corresponding signature genes from https://github.com/BostonGene/MFP/blob/master/signatures/gene_signatures.gmt (**Supplementary Table 2**)
Genes (7): CDH2 SNAI1 SNAI2 TWIST1 TWIST2 ZEB1 ZEB2
